Source: Rummagene, which extracts columns of genes from supplementary tables. Genes are given as human symbols even where the study used another organism, and not in the table's order.

Genes (9): RUNX1, IKZF1, EGR1, SPI1, FLI1, GATA1, EBF1, KLF1, GFI1
Column: rsos.211289.nxml-Table_1-transcriptional_factor; rsos.211289.nxml-Table_2-Unnamed_0
Caption: following section and Methods section. The simulation results were compared with the experimental results (**table 2**)  The expression patterns of haematopoietic cells. ‘+’ denotes the high-level expression of a gene, ‘−’ denotes no expression or low expression and blank denotes that the gene expression pattern is not specificMPPRUNX1PU.1C/EBPαGFI1EGR1GATA1KLF1FLI1IKAROSEBF1

Paper: PMC8564612
